Paper: PMC9033827 (part 1 of 2)
Source: Rummagene, which extracts columns of genes from supplementary tables. Genes are given as human symbols even where the study used another organism, and not in the table's order.

Column: 41467_2022_29884_MOESM8_ESM.xlsx-Fig_2e-oligo_n_1674
Genes (1615): RPGR, PMS1, TARS1, RBFOX2, ARC, BLTP1, YBX3, UPF2, RPL3, RPS3, ARHGAP12, CCNL1, SRGAP3, CEP68, GADD45A, EFNB2, G3BP1, ALG2, CLCN3, CNIH1, LUC7L, PCNP, KMT2E, CCDC186, FAT1, BPGM, YTHDF2, CERS6, H1-10, MED13L, PFKM, PPP1CB, NOP58, NAA16, NUDT21, BAG5, SPRED1, ZNF711, HSPH1, NT5C3A, CD70, CCNG1, PARD3, OXSR1, RPSA, UACA, PRRC2B, RAE1, KLF3, PTOV1, SYNE1, PEX2, TAOK1, RPLP0, ACTR2, TRMT112, UBR1, SFPQ, MRPL39, BTG2, TLE1, DYNC2H1, NEU1, CASC3, SP100, OLA1, PPT1, H1-2, ITPRID2, CCDC18, TSPAN13, ASCC3, OBSL1, PRPF3, UBXN1, PCLAF, LSM14B, SIKE1, RAB21, TEAD1, TIMM21, ST13, GDI2, PELO, RPL19, PIP4P2, SF1, TM2D3, LSG1, SSH2, EVL, RAD23B, TLK2, HELLS, RPS29, TAF1D, PRPF19, PEA15, EIF3L, GNAI2, TTC17, CDC50A, ZFAND1, SUN1, SETD2, GAS1, UBA52, POLR2B, RPL32, TFDP1, PRIM1, DDX27, FOS, SUMO2, KLF9, EEF1D, SGCB, SYNRG, TXNDC9, CENPE, PPDPF, MIS12, DNAJC13, HNRNPH3, RRM2, BTF3, ID1, HNRNPA1, ZC3H6, DEK, SRP72, YIPF6, TOP2A, UBN1, FBL, ADAMTS1, RACK1, PIK3C3, KLHDC2, MRPL10, TXNDC12, RPS5, FAM111A, NOP53, TRIB2, CCNI, RPS11, TMEM225B, TLK1, SELENOP, TCEAL8, RLF, SRSF1, CDC37, ROBO1, DAZAP2, RBMX, ATP6V1A, MLLT10, BRI3, MARF1, AKAP17A, FNDC3B, PUS7L, CYRIA, CENPF, RTN3, RPS8, ZFHX4, DDX3X, MT3, ZFAND2B, RAB22A, ARFGAP3, TAF1, HNRNPA3, SMC4, SIK3, ANXA1, EPC1, THOC2, DDX5, COX7A2L, RPS12, ZFP36L2, PRKD3, PTGES3, KPNB1, ZNHIT6, TCF4, RPL11, FAM133B, RAB4A, RMND5A, PGM3, CNOT4, RPL27, LMO1, XPO1, SNX13, BPTF, RPL18A, CCNK, CCZ1B, SETD5, NFYB, BUB3, ZCCHC7, CSPP1, DRAXIN, RHEB, PWWP2A, RCOR1, PHB2, CYP2U1, THRA, PDCD10, UIMC1, TRA2A, YARS1, TRIB1, CD164, TIGAR, THSD7A, ACBD3, CUL3, CEP112, HNRNPF, UNC119, MZT2B, DALRD3, TMT1A, NAP1L1, TOGARAM1, CTTN, SLC25A26, CFL2, MIMS1, CAPN7, AMD1, WASF2, PABPC4, LRRC75A, RPS27A, C1D, BET1, CHMP2B, HDHD5, PCGF2, ACIN1, ANAPC5, SNX2, ZMYM2, WDR54, CDKN1A, BTG1, NFATC4, PTCD3, ARL8B, RLIG1, PDCD7, ARMC10, DYNC2I1, HNRNPH1, MTX2, SEC61A1, PARP2, RELA, KIDINS220, PPME1, BTBD7, CELF2, PLEKHB2, MRPS5, PFDN4, SAV1, GABARAPL1, FTH1, CWF19L2, CASP8AP2, MID1IP1, COX7C, OAZ1, SNX4, CYCS, MED29, RPS25, HAT1, TIMM44, SERTAD1, PRRC1, GPBP1, MYEF2, PCSK7, PSMD3, SAPCD2, SIRAL2, CREB1, SUGP2, GNB1, EPM2AIP1, FMC1-LUC7L2, ALDOA, CLTC, MAGED2, MAPK1IP1L, TSHZ2, VMA21, UBXN7, HACD2, YWHAQ, ZNF644, EEF2, CFDP1, NSUN2, PDCD11, TPM4, KLHDC10, MYO6, RPL36A, NCBP3, RAD18, FBXO7, OTUD5, GOLPH3, MTHFD2, AZI2, ITM2B, COPS7A, BAX, COPS8, SF3A3, TFRC, SSBP2, ATCAY, CSPG5, NCOR1, PPP1CC, ASB8, RPS14, ANGPTL4, NEMF, RHOQ, KIF20B, THAP5, FARSB, CD99, RPL36, KDM4A, SEC11A, RPS19, CTDNEP1, IFI27L2, PNISR, HNRNPK, FAM162A, FAM241B, APLP1, SLC16A1, UBN2, CETN3, LRRN3, FAM161A, STT3B, PBX1, EP300, PRPSAP2, NCAM1, RPL7A, PLA2G12A, PTP4A1, TSG101, SNRNP27, LETM1, SENP2, RPS28, IGFBP5, TXNL1, RPL17, GLUL, DMTF1, SNRPD2, ZNF844, AK3, FXR1, SLC5A3, DDIT4, GLOD4, FHL1, MAP2K2, KBTBD2, QKI, VEGFA, RBM48, H2AC6, SMIM30, FAM120A, PPP4R2, NDUFB5, COPZ1, MPRIP, ANTXR1, NKIRAS1, DDX3Y, PPIG, ATG12, KMT2A, PAIP2, REV3L, TP53BP1, HMGN1, CAB39, PPP2CB, ZNF90, MAFG, CLN5, DESI2, NECAP1, RPS9, DCTN2, DNPEP, CRTAP, OFD1, RPS15A, ILKAP, GDF15, SBNO1, AP3S1, ZFC3H1, TMSB10, NONO, ATXN2, CEP350, CRMP1, FDXR, HEXB, DIAPH2, RABGGTB, CYRIB, NUDT16, PRKRA, CSDE1, ZBTB25, OPTN, MRPL42, MIMS2, UQCRB, MFSD6, SNRNP200, BIRC6, PRELID2, PRPSAP1, LDLRAD3, SSBP4, P4HB, PYGB, SAFB2, SERPINH1, TRIP12, TMEM128, BLOC1S6, TXNRD1, EIF3H, COPS2, EIF4A3, IGBP1, SNRNP70, TBCD, CFAP20, TMEM9B, RPSA2, TPX2, RPL36AL, WAC, KLF6, ANKRD10, TBL1XR1, IGF1R, PNN, GNAI3, IFT38, BNIP2, PURB, PIP4P1, SRSF7, NFE2L1, ASH1L, ZC3H8, RNF6, TMEM123, COMMD8, PPP2R3C, SERP1, ALG13, RGS10, PTPRF, SCAF4, EIF3E, PARL, CCNH, RBAK, RPL10, ENOPH1, SEPHS2, PGK1, SYF2, MRPL44, SEMA6D, RRAGD, SNX3, SART3, RBM39, AAMP, FAM3C, HSF1, NMI, TMEM14A, DKK3, MZT1, PREPL, MAP3K20, GNAS, TNFRSF10B, VOPP1, RPL5, EPRS1, CNTLN, ZNF207, DCAF16, SLC20A1, CEBPZ, UBR4, C11orf96, SMAD5, FNDC4, GDI1, NGLY1, IMPDH2, ARPP19, MRPS30, PRMT1, RUFY3, DDX39A, PET100, SMG7, PRKCSH, DZIP3, PLEKHH2, MED10, TNIP1, CBX3, SLC6A8, NAPA, BRD8, ATM, RUFY2, NARF, MSMO1, HNRNPUL2, FKBP4, IFT52, DHX40, AP3B1, SPAG9, TOMM70, PHTF2, GAPVD1, HPS4, FYTTD1, N4BP2, RPL14, RARS2, TRIM4, EIF1, PHLDA1, NDUFC1, NADSYN1, YTHDC2, TCF25, FXYD5, DHX15, NOL11, SLC25A36, SLC4A4, FBXO3, PARVB, SNX1, RPL28, NTPCR, SREK1, MED6, STX16, ACTR10, MORC4, PTPN13, EIF3F, TFG, SPTY2D1, KLHL42, CNTRL, ATP5MC2, KIF9, PCNT, TTC3, TBC1D23, SAP30, TOB2, AMZ2, MRM2, FEZ2, PSMC2, TRIM2, RNF181, RPN1, DPYSL4, SRPRB, ARGLU1, SLC44A2, FER, GOLGA3, KIF16B, GADD45GIP1, SPART, BCAS2, SSR1, GALNT7, KTI12, DPM1, RPL37A, CA11, SUPT6H, ACTR3, PCBP1, SRRT, RFK, EEF1B2, TRPS1, RPL22, NAA15, TOR1AIP2, CEP95, CPSF4, BLTP3B, STIM2, IFNGR2, MTLN, ZC3H7A, CYFIP2, LRRC58, BRD10, MDH1, ZNF91, LARP1, SOX9, USP15, KLHL27, GYG1, KDM3A, STARD3NL, TCERG1, SON, GNL3, SUPT5H, ZFAND5, CCDC93, PUM3, PFKP, VAPA, NLGN1, SLC25A37, RPL35A, CREB5, NUP214, CMBL, RPS4X, UVRAG, EIF4H, PARP14, UBAP2, SNX17, EIF3B, XPOT, UBR5, TXNIP, ZNF577, HLTF, NT5DC2, CD9, CENATAC, EP400, FUBP1, APP, RPL41, PABPC1, RIF1, BAG4, ATF5, INTS12, CTNNA1, STRAP, GPRC5B, NUFIP2, SF3A1, RPL15, USP9X, TTC14, GNB2, UBE2E1, UTP6, RRAGC, MAGOH, BCL7B, PPP2CA, PBRM1, RPS15, TCEA1, RPL13, PKIA, RSRC2, ACAP2, PAFAH1B2, CPT1A, LPIN1, EXOSC9, ZNF146, SRSF9, ASNS, EPC2, BNIP3L, PHGDH, KCTD5, CENPU, MPC1, MIDN, BTG3, PPP1R15A, DDX41, METTL9, GTF2F1, KIAA0753, TMEM33, PPP2R5C, VDAC2, DDR2, FTL, USP46, HIGD1A, MDM2, MFF, CIRBP, IGFBP2, CWC25, ARPC4, CDK6, DDX18, FBXW7, SMCHD1, ZNF581, RAB1A, HK1, CTSL, FIP1L1, RPL35, KCTD10, COPRS, EIF4A2, BKGD, GGH, POLR1D, KHDRBS1, RPS18, NUCB1, ARL5A, FNBP4, SNX5, PNRC1, NGDN, TIA1, DNM1L, VEGFB, AKAP8L, CD47, NIFK, EIF3M, C12orf75, NDUFA13, FRA10AC1, NPM1, RHOA, ATPAF1, SYNE2, CA12, MAD2L1BP, PHF20L1, SEC31A, LSM14A, RPS27, PHF3, TOP2B, HNRNPUL1, SCD, DNAJB1, LBH, MXI1, PSAP, MRPL33, LIMS1, OGA, PSPH, PCLO, U2SURP, PDK1, THAP1, BACE2, CPAP, TPD52L2, VKORC1, SRSF2, CDK5RAP2, PPIL3, HADHB, GYPC, HNRNPDL, SIPA1L2, WARS1, SKAP2, RARS1, MTCH1, BSG, PCNA, ANKRD12, EAPP, RBM6, PTCH1, SQSTM1, MCM4, HSPA13, DHRS13, MTF2, DDX55, UBC, CEP44, VPS26B, LAMTOR3, JUN, PPIL4, ZBTB43, GPT2, CKS2, PAAF1, TMEM256, DST, COA8, PFDN5, CDIP1, ARRDC3, RANBP2, MNS1, HNRNPA0, WDR33, BIRC2, FRG1, MAD2L1, GALNT11, HDGF, SMC5, VPS26C, WDR82, CDC16, KDM5A, SOS1, RPA1, LAMC1, RPL13A, HMGXB4, LONP1, CXCL16, YWHAZ, GTF3C4, RNASE1, NPM3, EEF1A1, MPHOSPH10, IMMP2L, ZMYND11, FOXN3, DNAJB2, YTHDC1, TLE5, SPATA20, SLC4A7, HOXC10, MTURN, ZNF292, ACBD5, SAR1B, KEAP1, H3-3B, BOD1L1, CELF1, TRA2B, PRPF40A, STAT1, CCT8, EXOC5, PPIP5K2, RNF213, ARMC8, NPC2, PKN2, HPRT1, ARID4A, FRYL, H1-0, SEC61G, ARID4B, FAM168B, VPS13C, SDCBP, CAPZA2, SCFD1, SAT1, CCT4, MAEA, ATRX, LAPTM4A, UBE2D2, LDAF1, RPL23, UBQLN1, LUC7L3, NOAZFP, RAB5A, ATXN10, DDX42, ICE1, RPS7, NUP88, SRP54, QSER1, DUSP4, PCNX1, DDX24, CEP290, BAZ2B, TMEM263, ZDBF2, RAB3GAP1, HGS, IARS1, U2AF1, PRKCI, KMT5B, ASAP2, UBA5, PMPCB, EZH2, RAD54L2, PAXBP1, CDK11B, UBE2G2, CEP295, TSC1, IFRD1, PCF11, SCAMP1, SLC4A10, NENF, GADD45B, NOM1, NPEPPS, ZNF622, KXD1, LRATD2, RPS13, ZNF791, ADAM17, BFAR, XIAP, G3BP2, CHCHD3, IL6ST, GIGYF2, MLH1, WDR45B, COL6A1, PLEKHA3, MAF, POLR2H, DNTTIP2, EXOC7, DDB2, NACA, HNRNPC, MAP1LC3B, YY1, UFSP2, BAMBI, SCARB2, PRPF8, UBFD1, STMN4, FAM13B, BAZ2A, YWHAH, BEND5, GPI, NFIX, ZNF160, USP14, RMDN3, HNMT, CTSD, TSC22D3, GAD1, ARL1, CEBPG, CLDND1, MEAF6, FGFR1OP2, ARHGEF26, NTAQ1, SRSF5, PCBP2, P4HA1, BTF3L4, ARHGAP5, MAGEH1, BNIP3, SSR2, TUT7, PIBF1, TSLIG2, UFM1, ACTL6A, ENO2, ZC3H15, PRPF6, DNAJC10, STRBP, PRC1, PNMA1, NIPSNAP1, SAE1, RBM28, SMARCD3, LMO4, LIG1, JMY, PPP2R1A, RNF168, ZNF138, PAFAH1B1, GNAI1, DHX36, RBBP6, CARS1, UBE2B, HEY1, PDGFRA, MDN1, RPL27A, SLU7, GOLGA4, NKTR, BCHE, ZFYVE21, MBIP, RCN1, SEC22C, KDM5B, ATP2A2, PLCG1, VEZF1, MOB4, PMAIP1, NDFIP1, HRK, TSPYL2, TP53, PISD, NAA25, KIF1A, TEX30, KDSR, MIX23, MOB1A, STAG1, TIMM9, NFKBIB, SMG6, CDC27, GET1, CYB5D1, DLX2, SAR1A, ZNF638, DLG1, ANKRD36C, KCTD7, LNPK, KMT2C, PRKAR1A, ZNF326, ZMAT3, CAPRIN1, CCDC80, SAMD9L, PDIA6, WDR43, AKAP9, DZIP1, PAICS, FGFR1, PSMD13, RPL26, UBE2D3, RPS6, ITSN2, MSI2, AKIRIN1, SDHAF3, EIF1B, YKT6, RPL10A, TMPO, TRIM52, PDCL, VAMP2, TLE4, WDR1, MORF4L2, MLF1, RSL24D1, RBPJ, GOT1, TMED2, COPB1, CCDC59, RRM2B, FMNL2, MZT2A, HILPDA, PLOD2, VAT1, RPS16, HSPA8, RPL4, EIF2S3, TTLL7, RPL21, MIS18BP1, STRADB, RPS23, MMADHC, ATP6V1H, POLDIP3, RPLP2, FAM76B, LRIF1, DDX17, CXXC5, MINDY2, MKLN1, PPP4C, MARK3, COPB2, TNC, PYGL, DIAPH3, RGS17, PRCP, RPS2, WDR70, OSER1, NPLOC4, CARHSP1, TET1, RPL37, EIF4B, IL13RA2, TRIAP1, EFCAB14, BRD4, MMUT, NLGN4Y, LAMB1, FAU, PTK2, COPS4, KIAA1143, RP9, PAPOLA, CRYAB, ALKBH5, BROX, ZNF721, RBM25, PRP4K, SLC25A14, ELAVL1, AKAP11, ATF3, EMC10, PSMD10, DMAC2, ARB2A, NCAPD3, POLB, NFE2L2, VMA22, CFAP210, GPCPD1, ESCO1, STAM2, RNF13, CHD2, UBALD1, GPR155, DNAJC25, CALCOCO2, ABHD10, CHD1, SARAF, ZC3HAV1, SFSWAP, NUP42, MTREX, EI24, KARS1, CWC22, TSC22D1, WNK1, TUG1, GOLGB1, CD81, YWHAG, GLRX5, ATAD2, SUMO1, RFC1, AIMP1, FSCN1, CDK12, BEX4, CTDSPL2, TMF1, GATAD1, PHF14, THUMPD1, EWSR1, ZBTB4, TMEM59L, PGAM1, LETMD1, CCNL2, CACNG8, DARS1, RPS10, ZMAT1, IWS1, MTA2, CCDC136, RPS24, SPTLC1, IRS2, LARP4, NOLC1, NFIB, DLX1, HBEGF, TRIR, CAMK2D, COQ10B, IER2, PHYH, CDK14, SMIM7, PTP4A2, PTMA, SPTAN1, TRIM44, SHMT2, STAT3, CNBP, SRSF6, PSMD6, RNF187, IBTK, ID3, C12orf76, CHD9, UQCC4, PLRG1, ZNF428, RALBP1, CEP57, GHITM, ZNF83, MYCBP2, TYMS, CDKN1B, NUMA1, PDHX, XPC, CENPC, ALDOC, C1orf52, RNF145, DDIT3, PLIN3, CEP78, ARL4A, SERINC3, PABIR1, DIDO1, LDLR, CHD7, CDC42BPA, DICER1, DPYSL2, NFRKB, DUSP14, NDUFA5, OSGEP, PPID, TUT4, EIF2AK2, SP140L, CYBRD1, TMEM167A, RPL9, VPS26A, PCYOX1, MKRN1, ORMDL1, SAFB, CHD6, NPAS2, SLC22A17, ZFAND2A, VDAC1, LAS1L, RPL38, ISCU, EIF4A1, RETREG2, RPL6, DPH3, TTC9C, N4BP2L2, PTPN12, EPS8, FAM32A, ATP6AP1, SF3B1, NAMPT, DDX6, ID2, HNRNPH2, EIF3D, CIRSR, PRPF38B, MAP4K4, ANG, RNASEH2B, ABITRAM, SLC3A2, BRWD1, COPS3, JAM2, LONRF2, MAPK1, SIRT2, NBEAL1, CASK, UBQLN2, RPL31, BRK1, TMEM245, GNS, IPO7, DYNLL2, GORASP2, PGRMC2, NOL3, BRIX1, ARIH2, BRWD3, PPP1R2, LAMP2, RNMT, SPRY2, CLGN, GINM1, ARFGEF1, ATF4, DNAJB6, SERPINE2, SPDL1, PSMC1, CCDC66, MRPL3, NRN1, NSL1, CCNT2, POU3F3, TGOLN2, CCDC34, TPRKB, RMP64, SHFL, GAPDH, NDFIP2, USP48, YAP1, VPS53, CPE, DUSP12, KDELR2, MAT2B, EMD, CKAP4, MANBA, RPS3A, SRP9, ODC1, WBP2, SOX11, PMP22, DDX56, RPL7, IGF2R, RPS4Y1, TIAL1, BDP1, MCM7, RPL39, RPL30, GON4L, ANXA5, RPF2, TMEM59, CTNNB1, LBR, SF3B6, GNG2, RAD23A, CDK13, MAP1LC3A, PAM, DHX9, DAP3, PRNP, MAGI1, EIF2S1, ATP6V1C1, RSL1D1, ZNF117, ERP44, NUPR1, MAP4K5, PRRC2C, C2orf15, STC1, MAPRE1, MTR, TNRC6A, TOMM7, ZPR1, PRDX6, SSR3, SBDS, ZNF528, ZNF148, MSL1, ZC3H11A, POM121C, ANAPC16, CDK5RAP3, UBAP1, HSP90AA1, EGR1, METTL14, CNIH3, WSB1, UBA3, SRRM2, ZNF800, AK4, IDI1, KPNA4, CBS, ARHGAP21, KCNQ2, CRYZL1, CDV3, GPATCH2L, PXDN, HSPA9, MAP4, GTF2B, RPL23A, RPS21, USP1, MAX, RPL18, APMAP, BRCA1, SRRM1, VIM, PCM1, NSD2, CRLS1, CRBN, MAP3K13, KPNA1, TOMM20, ABI2, KIF1B, SNN, APPL1, MAP3K2, RABGAP1, XRCC2, BTBD1, GCC2, CCDC88A, ARHGEF7, MOAP1, ANKRD49, CCDC174, SCOC, ARF4, HSD17B12, INSIG2, HES1, KANK1, TAF7, OPA1, RAB39B, DNASE2, BLOC1S2, HEXIM1, ATXN1, ANAPC13, PITHD1, KAT6A, TSN, RAB7A, VAPB, TNRC6B, CAMSAP2, SOX2, RPL12, BHLHE40, WDR48, XAF1, CHAMP1, CFAP36, TCIM, USP33, URI1, VGLL4, LMNA, APEH, ADM, GRSF1, TBC1D5, PIAS2, SRP68, PCID2, WDR41, TGS1, MRPS35, HERPUD1, RBM5, RPL29, SGCE, OLFM1, CHD3, TWF2, DRC9, COIL, C6orf62, IQSEC1, PHIP, C17orf58, AAR2, CSKMT, RPL24, HSPA5, SELENOT, ACSL3, TRIP11, RYBP, NSA2, SEL1L, PFN2, TCP1, SPTSSA, HMGB2, SELENOK, PPP4R3B, PNMA8A, RPL34, SRSF11, YIPF4, HEBP1, TANK, BRD2, PTPRG, NDRG4, SETX, LRPPRC

Column: 41467_2022_29884_MOESM8_ESM.xlsx-Fig_2e-intersect_with_RNAi_screen_n_15_including_ZNF117
Genes (15): THAP5, RHOA, CTNNB1, RPS27A, GNG2, CASP8AP2, TPX2, NRN1, ZNF117, UBC, ALDOA, MAP3K2, TP53, RPS6, PDK1

Column: 41467_2022_29884_MOESM8_ESM.xlsx-Fig_5d-Nearest_Ensembl; 41467_2022_29884_MOESM5_ESM.xlsx-ChIP-seq_analysis-Unnamed_15
Caption: 81% were located in introgenic, proximal, and intergenic regions, respectively (Supplementary Fig. 8d). For **3**  Supplementary Data 3. ChIP-seq analysis
Genes (60): ZNF595, TMEM106B, MUC3A, MEF2C, ZNF746, VSIG10L, ART1, SDK1, PTX3, GRAP2, MIER2, MLXIPL, DUX4, DOCK9, IL6ST, SPATS2L, PHF5A, SLC37A3, JAG2, TLCD5, RASA4B, ATG14, SCGB1C1, PBK, C1QTNF7, GPC6, ANKRD30BL, KCNMB2, FANK1, TEX261, OR4C3, MUC20, CCDC200, TECTA, PDE4DIP, SMIM32, CDH4, SNPH, NTNG1, ZNF724, SLC3A1, LUC7L3, CFAP61, TRIM48, ARID4A, STK24, ZNF212, CEACAM3, LOC389831, ZNF718, WDR74, NUP160, PIP4P1, SPAAR, COL23A1, PXDNL, OR2A42, SCGB1C2, TGM4, MAMDC2

Column: 41467_2022_29884_MOESM8_ESM.xlsx-Fig_s2g-neuron_n_1365
Genes (1317): TGOLN2, COPRS, TRIM33, CDK5RAP2, PAPOLA, TLE5, APPL1, PRMT1, MIX23, HBP1, BTF3, NPEPPS, NOL11, SLC20A1, TAF1D, TSPYL2, CHAMP1, MCM7, TM7SF3, SLC25A26, PARP2, TAOK1, SRP54, IER2, GNAI2, COMMD2, PPIG, ZDBF2, NUMA1, KIF15, HIGD1A, GPR107, IRF2BP2, COX19, OGA, SPTLC1, RSRC2, PURB, ARGLU1, ARFGEF1, OLFM1, ANKLE2, SETD5, RPL14, PCLO, WDR70, PDCD7, RPL36, CEP68, EEF2, XRCC2, DPH3, TOR1AIP1, PLEKHH2, DDB2, SHOC2, CHMP2A, NPC2, TMEM14B, SLU7, ID1, SLC25A38, CEP350, ZC3H7A, RABGAP1, CNOT1, USP15, SMARCA2, JUND, DDX3X, BAZ2B, NAMPT, TRA2A, ANKRD49, TP53BP1, SLC33A1, HSPA13, HK1, NFE2L2, CDK6, NUB1, PDK1, EP300, DDX18, HOXC10, RBPJ, SAV1, LMNA, ZFAND2A, CTNND1, FANCG, PRC1, CCDC174, TM2D1, TCEA1, RPS13, NCOR2, PNN, KDSR, ZEB2, DLG1, UBXN7, LONP1, MT3, TMEM160, FOXN3, ZNF667, RANBP2, UBA5, GTF3C3, SERPINE2, TCF25, FGFR1OP2, COX6B1, TOMM20, TRIM23, RPS23, WDR54, PPDPF, BUB1B, CLASP2, TMEM68, LSM14A, KIF20B, JOSD1, FBXO11, PRRC2B, RPS10, RALBP1, THRA, MKLN1, SMCHD1, VDAC2, MYO6, KMT2E, THAP5, UBR5, PSMA6, H1-3, NDUFC2, CABIN1, LDLR, RPL11, RAP1B, FST, PPIL3, EPDR1, DIP2C, FNDC3B, RSRC1, RPL26, DDIT3, SOS1, TPM4, MORC4, UQCRB, RIMKLB, GM2A, GATAD1, TXNL1, EEIG1, FIP1L1, NSRP1, RPL36A, LZTFL1, NCAPH2, RPS21, PLEKHA3, DHX9, GPATCH2L, PPP4R3A, WASF2, KLF10, RPS28, KIDINS220, NDUFS4, TRIM4, SIRAL2, TMEM18, ITSN2, TLK2, RPL13, ZSCAN18, TIGAR, EWSR1, BOD1L1, RBM28, PPP1R2, CAPZA2, ZNF263, RPL10, TFRC, PTPRF, RALY, MPLKIP, XBP1, SH3YL1, MSRB2, CHD2, SLC25A36, TCEAL8, CTNNB1, NMD3, COPS2, H1-2, FANCL, CWC25, UBN1, ZNF90, YTHDC1, FBL, DDX46, TMSB15A, CCDC18, HSPE1, BLTP1, ZNF680, ZNF580, NOM1, RPS24, ZFC3H1, MZT2B, SIK3, DLX1, PTRH2, SOX8, COX5B, BTAF1, GNL3, CCNG2, PFDN2, RPL18A, CNOT9, MAF, TTC3, SBNO1, ZNF711, ZC3H6, GGNBP2, TUBGCP3, EIF3G, CDKN1A, ATP5MC2, DNAJB6, SRSF6, CCDC59, APP, TMSB10, RPS3A, NOLC1, LSG1, SRP68, USP48, RRAGD, MAP3K20, IGFBP5, MAPK1, CDC42EP3, SEC24B, NDUFB7, SLC16A9, RPN1, SP100, UPP1, STIM2, MRPS5, EIF4A3, FMNL2, MCM3AP, PIM3, RLF, H4C3, CLSPN, SAFB2, KIF9, SLC25A37, SETD3, ERO1A, MED29, HEY1, CNTLN, HNRNPA3, PPIL4, MT-ND1, DRAXIN, NSD2, IRS2, NDUFC1, TIMM13, BRCA1, SET, ESCO1, TAF7, RPL27A, C3orf38, SLC35E1, RAD51AP1, MAP4, PKIA, SNAPC3, MYEF2, RPL24, SLC12A2, N4BP2L2, ZNF75A, NCAPG, PLEKHA2, PABPC4, AGO2, PARL, PCDHB16, RPL4, CCDC14, ZNF292, HIPK1, HLTF, STT3A, MRPS30, HNRNPUL2, INSIG2, RPS11, C2orf69, PTPN12, NARF, ZBTB20, CEP290, NAA50, COA5, SFSWAP, IL13RA2, PFDN4, SIAH2, ATXN2, POLR2I, HES1, GPBP1, UACA, VKORC1, AFMID, HDAC3, RPS27, POLK, IWS1, CEP78, CRTAP, RC3H2, HSPA4L, RNF213, WDR89, PRELID1, SAT1, SIPA1L2, UGCG, AGO3, CHD1, NDUFA13, TNRC6B, STAG1, SCFD1, TNIP1, ACAP2, TTC17, RPL22, UBA2, ORC4, YBX3, VAPA, SNX13, DDR2, STC1, DLX2, TCERG1, PRPF38A, SEC31A, PHF14, SEC61A1, ATP5MG, LARP1, TTK, FDXR, CRYAB, PPP1R3C, RNF126, HSP90AA1, ABHD13, DICER1, EXOSC9, CD9, OAZ1, MAP3K13, RAB6A, TDP1, LRRC75A, SLC38A2, LTN1, USPL1, CCT4, LRRN3, ECT2, SUPT5H, SLC44A2, TRIB1, DMTF1, PISD, PBRM1, LUC7L, CCDC88A, PTP4A1, CDV3, ALG13, PHF3, SUMO1, ZC3H15, HILPDA, SS18L1, GINS4, GPHN, PPP4R2, THOC1, COX5A, IQSEC1, RPS12, RPL9, ARL8B, FTH1, TSR3, PLOD2, RPL19, LAMTOR3, TMEM256, PHPT1, EIF4A2, RIOK3, INTS2, MAP4K5, RPS7, ATP5MK, RPL38, WDR33, POLDIP3, PRPF6, MPHOSPH10, CWF19L2, NBEAL1, RBSN, AKAP9, RPS4Y1, ACBD3, CD99, DNAJB1, LAMC1, HERPUD1, COQ4, KIF1A, ATF2, DDX6, UTRN, POU3F3, YTHDC2, C6orf62, SERINC1, ADAR, CAND1, DYNC2I1, PDS5A, VOPP1, MFGE8, BRD8, ARRDC3, RPL6, MMADHC, NUP155, ZMAT3, NFIX, SGO2, BLOC1S6, SLC4A10, CDCA5, ADM, PHF21A, CRBN, ENO2, CHD9, RPL36AL, METRNL, CEP295, AFTPH, PICALM, SNRPF, EIF3H, U2AF1, MAP1LC3B, DDX17, LAMTOR2, RPLP2, OLA1, WSB1, YIPF5, EIF1, RAE1, PTMA, MRPL10, CLIC2, KDM5B, RPLP0, NDUFA3, ATRX, GIGYF2, HSPH1, SAMD8, CHCHD2, MORF4L2, YKT6, UBE2D3, TMEM38B, KPNA4, TRIP12, ATAD2, TSLIG2, SELENOK, ATR, SUGP2, HJURP, SF3B6, RCN1, ZNF428, USP9X, UQCC4, SYNE2, CFAP298, SRSF5, DHX36, DDX24, EPC2, NDUFB5, UBQLN1, VAT1, G3BP1, KIAA1143, UTP6, PSMC3IP, OSGEP, MAN1A2, ARIH2, FOS, LLPH, SLC25A6, ING1, WDR82, DDX42, CCNK, ZNHIT6, MPHOSPH9, MAX, UBE2B, SINHCAF, MTLN, SLC25A12, CHORDC1, RNF168, HELZ, FAM133B, IGBP1, TRIP11, FNIP1, ADAMTS1, NSA2, ANKRD12, TRNT1, RARS1, CACNG8, ADAM10, RUFY3, POM121C, SF3A1, RPL5, PIAS2, DNAJB2, SESN3, EIF5B, ZNF207, TMED7, MKRN1, TNPO2, EAPP, COL6A1, SLC11A2, NAP1L1, PHIP, DHRS2, RPL18, PRPF8, VEGFA, CCDC80, CYFIP2, COPA, DDX3Y, PTOV1, REX1BD, DYNC2H1, SHMT2, RAP2B, LSM7, GCC2, RIF1, TMED2, GLRX5, COX7A2L, MLH1, HNRNPH3, SMC4, UBXN1, RGS10, PPM1D, TSHZ2, CTSL, DYNLL2, NDUFB10, PNRC1, PFDN5, LRPPRC, SPAG5, GTF2A1, ZNF146, SMARCD3, RPS19, NLGN1, PKN2, BRD4, TSC22D3, DNAJC10, SPTAN1, PPME1, SLC5A3, RYBP, DIAPH2, BTBD7, TPST1, PIK3C3, ZBTB43, IFI27L2, ZNF638, IFRD1, TMF1, GADD45A, SLMAP, MAP3K2, RPS5, FAM162A, CDKN2D, DCUN1D4, CD81, ATF3, FTL, PPP1R15A, PARP14, RPL3, NONO, ARRDC4, MTF2, FUBP1, PGM3, ROBO1, NMRK1, TUG1, CCDC66, DNASE2, CASC3, CCNB1IP1, HNRNPLL, SERPINH1, GXYLT2, RCHY1, EIF3F, OPA1, MOB1B, CCDC15, GBE1, EED, SCAF4, UIMC1, YY1, BPTF, EEF1A2, RHEB, FMC1-LUC7L2, SUMO2, CHPT1, OSER1, ID2, DYNC2LI1, THOC2, GOLGA3, NKTR, METTL14, SLC16A1, DCAF16, CHD6, ICE1, RPS16, MAP4K4, CHD3, POLR2L, ARHGAP5, CASP8AP2, BTG1, SCD, PRKCI, VPS13A, RPL30, VHL, ASNS, CEBPB, PGAM1, EEF1D, LETMD1, BEND5, NUPR1, GOLGA4, CAMK1D, RBMX, EEF1B2, MLF1, CIRSR, ARID4B, GTF2F1, N4BP2, CFDP1, RPL37A, UBL5, TMEM45A, CNTRL, STMN4, PFKP, PCBP2, NFRKB, UQCRH, RAD1, WNK3, C11orf96, MAT2A, ERH, TCEAL3, FAM50A, HMOX1, IMPDH1, ACIN1, HNRNPC, TNC, EIF3L, CTTN, AP3B1, SMC5, SIKE1, SYNRG, MSMO1, COX16, NLRP1, TCF4, LBR, SAPCD2, C17orf58, ZFAND5, GADD45GIP1, CCNC, BTBD6, GLUL, ANGPTL4, DDX27, BLOC1S2, U2SURP, SEC61G, PLA2G12A, SIVA1, EIF2A, PHTF2, GOLGB1, RPS4X, GDF15, CA9, SLC35F5, SRRT, MBIP, TRIM2, DCP1A, UBA52, RNASE1, GMPS, TRIM16, TASOR, NCOR1, PCM1, CDK5RAP3, CEBPZ, MICOS10, NAA15, GOLGA2, EGR1, EPS8, FNBP4, NIPSNAP1, WDR45B, BIRC2, UQCRFS1, MIS12, WTAP, KLF9, GAPVD1, ODC1, RBMX2, ZNF451, TMEM123, SRGAP3, RPL7, RPL12, MTREX, PUM3, CTDSPL2, ATG12, KNSTRN, LUC7L3, NDUFA5, TUT7, PTPN13, TMEM59L, DDX55, CELF1, RPL28, GPCPD1, AP1G1, H1-10, RMND5A, DDX54, CPAP, HMGB2, AIMP1, LMO1, TOMM7, LYSET, RPS15, RPL21, PCNX1, RAD18, HEXIM1, RUFY2, HELLS, MAGOH, ZMAT1, TOGARAM1, GMCL1, ZCCHC7, OFD1, VPS13C, TACC3, SAFB, SERTAD1, SNRNP200, CEP135, SBF2, TRIB2, RPL39, YTHDF1, PDCD6IP, RECK, LRR1, EMC10, MSI2, KMT2C, BFAR, NFE2L1, LTA4H, SRSF7, GPRC5B, RPS2, LARP6, NDUFS7, EPC1, PCF11, RPL23, MCL1, RPL35, RPSA, B3GAT1, ANLN, IPO5, SRSF11, KAT6A, PIN4, RPL41, STAT3, BANF1, NAA16, LAMB1, SPAG9, KIAA0753, LGALS1, IARS1, RSL1D1, CTSD, NEDD4L, ASH1L, MIS18BP1, CKS2, ATP6V1C1, ATF5, RAB5A, SNRNP70, BUB1, DCUN1D1, ZNF433, ZDHHC6, RPS9, AZI2, FAM168B, ZNF91, RBM33, CCNI, CAMSAP2, PLD3, RBM39, SUN1, NEU1, PCNP, COIL, HNRNPH1, UBE2G2, SPRY1, LTBP4, CCP110, PNISR, BZW1, ARHGEF9, CEBPG, TIPARP, RBM6, TMEM258, MAP3K1, RPS14, EHMT2, HNRNPDL, RPL23A, MED6, KLHL28, DR1, HSPA9, KLF6, NOP58, FBXW7, TRPS1, FRG1, SLC6A8, OXSR1, PLK2, DDIT4, TOP2A, SPATA22, LDAF1, SLC4A7, TRIM44, ARMCX2, TOPBP1, BRI3, EIF1B, ZNF200, RANBP1, RPL37, RACK1, IST1, CUL3, MARK3, FKBP9, ID3, ST13, CDKN1B, MTX3, TOMM70, BRCA2, ANAPC16, KPNA1, MDM2, RPL27, MIDN, USP7, CEP152, TTC14, RNMT, SF1, YIPF4, IER5, DDX41, TAF15, DCP2, NUDT21, WDR43, RPL32, PRPF39, ANKRD10, G3BP2, GPR137B, ARHGAP21, GABARAPL1, ELAVL1, PPIP5K2, UBAP2, LRRC58, LSM6, MCMBP, PMAIP1, SSBP2, NFX1, CDCA2, ARID4A, AK4, RPS3, ORC6, TMEM263, GEM, BRK1, XPO1, SLC4A4, RPS8, PREPL, BMS1, DNAAF9, HIBCH, XPOT, CCDC93, BST2, HMGXB4, ALKBH7, RPL31, AFAP1L1, ZNF138, ITPRID2, PTK2, SSBP4, TSN, SNRNP27, HNRNPA0, CLK1, NT5C3A, SETX, PIP4P1, SSH2, OBSL1, TRIM13, ZFP36L1, METTL26, GFPT1, SPRED1, NCBP3, MCM2, EEF1A1, VEGFB, LNPK, NASP, SRSF1, REV3L, UNC119, NADK2, BRD2, TCP1, CNOT4, MARF1, NUP54, SRRM2, EMD, TNFRSF10B, HPRT1, TLK1, IFI27L1, H1-0, BHLHE40, MIMS1, LAS1L, POU3F2, BUB3, MINDY2, NUFIP2, CHD7, ZFP36L2, BTG2, PRPF38B, TNKS, FKBP4, TMEM218, PARVB, MYADM, YWHAG, CEP57, SYNE1, KCNQ2, CCNL1, CYRIA, INTS11, ATAD5, KMT5B, H3-3B, LSM5, EIF3E, WDR6, MAP7D2, TRMT112, RTF2, JADE1, PRRC2C, ZNF528, BRWD1, ARL4A, SETD2, ASAP2, SDHAF3, CRLF1, TUT4, RNF6, SESN2, EFNB2, METAP1, TRIAP1, PTCH1, ARHGEF2, HNRNPD, P4HA1, NGDN, TMEM131, FER, MMP16, GTF3C4, RPL7A, SNRPD2, MOB1A, CDC37, RPS25, SON, CALCOCO2, DHX15, UQCC5, CNBP, RPS18, PMS1, OPTN, HNRNPUL1, YAP1, ZC3H11A, PABIR2, FEM1B, TM2D3, KBTBD2, DCAF11, PSMC1, MRPL33, NXF1, NSUN2, SNX10, MZT2A, SLC2A4RG, TIA1, POGLUT3, TNPO3, ZNF844, TPD52L2, RCOR1, ZBTB11, SNAPC1, RPL29, ZFP91, CA11, EIF4B, ZNF277, THSD7A, WSB2, DIAPH3, H2BC5, PRKD3, OST4, MFAP4, TSC1, FRA10AC1, C1orf52, SART3, COQ10B, CMBL, GPR155, TIAL1, BAG5, REV1, RNF181, DST, MPHOSPH8, RPS27A, TOB2, EME1, CWC22, QKI, IFI6, EIF2S2, RPL15, CTDNEP1, CSKMT, TXNL4A, TOR1AIP2, ATP13A3, PTBP1, RBM5, TNRC6A, ATP11B, MED13L, ARFGAP3, GLTP, RNF145, RP9, RAD23B, RHOQ, GID8, MOB4, MSL1, NFYB, ZNF480, SYF2, TRIR, SOS2, GNPTAB, PAXBP1, UBALD2, WAC, PPIA, MTA1, SESN1, ASPM, RPS29, HACL2, NRN1, SREK1, ZNF326, NEMF, PET100, MLLT10, XPC, LYST, SLC3A2, JUN, LMO4, PIH1D1, SFPQ, PUM2, KMT2A, KDM5A, TMEM225B, THAP6, USP9Y, ZNF791, RPL35A, SP140L, COA8, PRP4K, SF3B1, FAU, DUSP11, NOP53, COX7C, ADAMTS9, BMP7, BRIX1, BNIP3, ATF4, RAB3GAP1, FAM111A, B4GALT4, TBC1D23, RPL13A, RBBP6, NAA25, CENPC, RPL10A, JMJD6, RPS15A, CCNL2, RAB5C, RPL34, SAP30, DNPEP, NOAZFP, HRK, VAMP2, KDM3A, CDK13, ALKBH5, METTL17, CSGALNACT2, EIF3B, LARP4, COX6A1, UFSP2, RBM25, BDP1, SRRM1, LCORL, FSTL1, ELAVL3, CIRBP, TRA2B, GTF2I, PLEKHB2, EPHB3, MNS1, EIF4H, TOP2B, FXR1, TBL1XR1, RPS6, PPP4R3B, HNRNPA1, CHCHD7, SEL1L, URI1, AHNAK, MBTD1
